Paper: PMC5862664
Gene lists read by software from the paper's tables and supplementary files (Rummagene). Names were converted to human gene symbols, whatever the organism studied; row order is not kept.

Column: main.nxml--Gene
Caption: involved in DNA repair with a real-time PCR array. The results are represented in **Table 1**  Gene expression changes of KR4 cellsBRCA1ERCC4ERCC5FEN1MSH4NEIL3PARP3RPA3RAD51XRCC4XRCC6BP1GeneBRCA2ERCC2LIG3LIG4MLH1MLH3PARP1RAD51B
Genes (19): ERCC2, MLH3, LIG3, ATP23, LIG4, RPA3, BRCA1, ERCC5, RAD51B, RAD51, FEN1, XRCC4, BRCA2, MLH1, ERCC4, PARP3, PARP1, NEIL3, MSH4
